Paper: PMC7332671
Gene lists read by software from the paper's tables and supplementary files (Rummagene). Names were converted to human gene symbols, whatever the organism studied; row order is not kept.

Column: mmc2.xlsx-mRNA_Diff-Other_Gene_ID
Caption: Multimedia component 2
Genes (920): TIPE3 CYP24A1 MEOX1 INSL3 CFC1 WDR64 SPI1 HDAC6 SMC1B IHH CELA2B MYCN ST8SIA6 PCDHA1 KSR2 SPEM2 CLEC18B PCDHGB6 FGFR2 DNAH9 TMEM217 CACNG4 ACAN ICOSLG TIGIT MAFA SMN2 HSFX2 ADGRA1 CHRM4 DACT3 EMP1 DAB1 CLIC3 JSRP1 SIVA1 GNAT2 FKBP6 KLF1 DNASE2B ARMCX2 PPP1R36 MAPK4 EDN1 PRR23D2 BMP5 ACTG2 BCAR1 C10orf62 ARSD TOMM20L PCDHB2 CXCR2 ABCG1 MED8 TMC3 BCL2L15 CALHM6 NBPF6 STARD6 CNIH2 PTEN BNIP3 SYN1 PKD2L1 CLEC17A IGFBP6 CDK7 FBXO2 CRHR1 ZACN HEPACAM2 COL8A2 COL9A1 ATF7IP2 FANCD2OS TINAGL1 FITM1 USP4 TPO ECH1 ARL13A CNBD2 LYZL4 CA4 EDAR NRN1 BCAR3 FAM131B IFI44 CCDC178 PPFIA4 STC1 TMEM238 IKBKG SLFN14 NALF1 TMEM100 XKR9 OCM SCG2 CHRM5 MIOX CDK3 CRIP2 SLITRK1 TSC2 MAP3K12 FBXO25 TNFSF14 SPHK1 GRIN3B LCN2 ZBTB32 VAMP2 EMILIN1 SPATA32 ENTPD8 CFAP45 ISLR OR2T8 AWAT1 ERV3-1 ALAS2 ELAVL3 TLE4 ERLN NXPH4 INHBB FBXO16 SRRM2 ANKRD55 MBOAT4 CYP4F2 MBD3L2 IGFBP4 UNC79 CLDN6 GNG2 MYOZ3 SP8 HTT CCNG2 KLLN GNA15 HIPK4 NPBWR1 AMER3 REG1A WNT1 GBP3 IL5 SLC5A4 SCG3 FBXO24 PLAT CDK18 PYY SEMA6B HTR1B MAP3K15 MAGEB18 NCOR2 ARMS2 CASP9 OR2D3 EDN2 CNGB1 MAPK15 RSPO4 LRRIQ4 MAP3K6 CREBBP ERICH6 SLC51B OR6B2 TEX13A IL1R1 KCNH1 OR4A16 CSNK2A3 CAMKK1 GPR87 ANKRD37 H1-5 CRYBB3 MLH1 TRPV3 PIWIL4 ID1 ELAVL4 ETV7 KCNN2 LRRC15 RALA TGM3 KCNT1 TPSAB1 TMEM140 NPY4R CLDN23 COPZ2 NXNL1 ALOX15B TNNT3 ZNF737 CCL28 RASAL3 PLPP5 POU2F3 FRMD1 PER3 TSGA10IP DDX4 IL1R2 GABRE PTPRCAP PCDHB7 ADGRB1 IL13RA2 SCN4B USP53 SBSN B4GALT5 SERPINA5 SLC22A16 APOA2 PCDHGB3 PCLO SERPINB9 HCRTR1 PAK6 PLA2G4A CYP4F3 GP6 MAGEL2 EFNA2 ADAMTSL4 MB ANKDD1B GALR3 ACP3 NCF2 P2RY12 MOBP ZNF439 ZNF385C RDH5 FBXO5 TBC1D28 H2AC21 ZFP2 FOXN1 IGFBP2 IL21R BANK1 SLCO1A2 PLPPR1 IL34 PLA2G4F APLN CDC42EP5 TCEAL7 NUP210L EPHA1 ZNF383 PP2D1 PAGE2B CHADL HS3ST6 ATF7IP CFB TDO2 CTSW FUT6 LRFN2 SMAD6 SLC16A9 ZNF98 ANGPTL4 SEC24D SLC1A4 CORT SH2D1A GPRC6A SFRP2 PANX2 RNF133 CBLN1 FOXD4L6 STUM SIGLEC10 QTMAN KCNJ4 NPR3 SLC43A2 FEV TBR1 PGA4 FBXO17 USP8 SAG SOCS3 PDX1 SEC16B ARRDC4 TYROBP CHI3L1 KLHDC7B KEL MYT1L FAM221B TEDDM1 ASB5 TCERG1L TRIM73 TP53AIP1 COL28A1 UBD GNMT TRIM55 WNT11 C17orf78 CHGB PCDHGB2 TP73 WDR72 CACNA1G PTPN22 MED16 RASD2 ARX GRPR MED12 MSH4 CCDC154 TAT OR4F16 KLK14 DMGDH PCDHA3 FAM229A LAMP3 NHERF4 DRC11 PLEK MMAA CXCL13 CHST1 RNF145 MEIOSIN RNF183 TRAF4 UPK3B EFNA1 CD247 OTOR GOLGA8H RASSF10 BIK CPN2 SHH DHRS9 IRGM KLHL1 PCDHA2 S100A14 SAMD3 MDM2 RGS6 CFAP57 PTPN7 MAP3K4 TNN CFC1B FCGR2B CCDC152 PML MATN4 CA9 FBXO6 TSPAN2 CLDN3 CKMT2 SEL1L2 ELFN1 GSTM1 CRYBA4 OR1L8 HILPDA FBXO43 ITGB2 SPN PPP1R1B ASIC4 IKZF1 FANCF CREB3L3 CARMIL3 NR1I2 NAALADL2 ARHGDIB SERPINA3 SLC34A1 KCNE2 SATL1 RLN3 PHYHIP IL20RB PRSS41 NRN1L CAPN5 C20orf202 MED19 MAP3K5 HES5 GAD2 USP49 NGFR CCL24 GPR35 FGF22 DND1 HEMGN PCDHA12 PCK1 RASL10A NPBWR2 H3C12 TMEM132E OPRM1 SLC25A6 EP300 HOXA13 CX3CR1 ZNF44 POU4F3 CYP4A11 RNASE1 SCYL1 OMP USP20 WFDC8 ZMAT1 PTPN20 GAB3 NDRG1 NOX4 SLC2A14 CIMAP1C SMARCA2 PCDHGA3 KRABD2 KIAA1755 SPINK9 CDK9 SLC6A6 TMPRSS15 ZNF486 PRR4 BHLHA15 MOV10L1 ISLR2 PYCARD TMEM31 PROC RHOXF1 ZKSCAN7 GNA14 OR2L2 C2CD4C CCND1 ZNF442 RAB19 GCKR TNFRSF6B POSTN PAPPA2 CD226 MED18 ABI3 MAP2K1 H2AC8 ANKRD31 LRRC3C FBXO41 TXNDC2 IGF1 CALHM4 RHOH LY6H TMEM270 SP7 CCT6B CXCL3 RFX4 SP4 SLC16A6 APELA BTN1A1 RTN4RL1 PRR35 EPPIN CT45A1 SDR42E2 CTSK CIBAR2 OR1J1 CHGA MED31 SASH3 LPAR5 SLC22A11 CTNNB1 TLE1 CDRT15 UPK2 HSF2BP H1-3 CFAP61 USP17L7 HRH1 THY1 HSD17B3 SLC52A3 GREM1 PCDHGA7 NRG1 CELA3A IMPG2 XAGE2 VTCN1 OR11H2 GRB7 C8G SLC2A3 HK2 NKX6-2 PATL2 SPRR2D ZNF630 TAS2R42 USP29 PGAM4 ZNF541 MAGEB1 FBXO30 ABHD12B STK32A TMEM40 CDSN PRDM9 GRAP2 LRRC26 PBOV1 AEBP1 GORAB USP26 DMRT2 TEX13B TAS2R30 ALB C6orf58 DNAH8 ENO2 SLC52A1 GATM HRCT1 FAM209B MAGEH1 CCDC63 CCDC192 TRIM72 IGFBP5 NXPH3 ECT2L DAW1 CD22 KRT14 SLC30A2 RRAS PLA2G4C ADGRB2 MCEMP1 TFF1 GPR62 USP35 METRNL APOBR CSTA ANKRD60 NUTM1 SPRR2F ZPLD1 IRAG1 CAPN3 AGXT PNPLA5 FGFR4 TMEM89 OTC FOXC2 PCDHA13 TPSB2 TBX4 M1AP PCDHGB7 ARRDC3 TTC16 BSND NOX5 CASP4 BCL2L14 CYP21A2 MYH7B SACK1E GALNT8 CCND3 TMEM72 SLC47A2 H2AC16 PCDHB8 HSPA5 COL11A1 TAS2R38 ARSG CCAR1 BHLHE23 LGALS7B SLITRK2 LIPG SERPINB2 YIPF7 DHH CXXC5 LTF DUSP4 OLFM4 EGFL6 PCDHB5 GOLGA6A FSBP DYNLRB2 NPTX1 IRF5 AKR7A3 TCF21 CXCR4 ZNF727 DNER PGLYRP1 PGBDF UBE2QL1 TMC8 C1QTNF9 CYP7B1 FBXO33 SPANXN3 GLT1D1 CHEK1 COL5A3 FGFR3 GSTA3 SIPA1L2 ZNF354C JAML GCGR C19orf84 BCL2L1 PECAM1 S100Z LDHA CDK15 NKX1-2 FGF7 ARSI SNN ERN2 CT55 FBXO32 GDF15 P4HA1 TMEM255A SERPINE1 UBQLNL ZNF474 ADRA1D HCK CD3D S100B RPA4 GRB14 SP140 GNAT1 NOXA1 PCDHAC1 EZHIP NOG TMEM139 C1QTNF5 FBXO15 GRM1 XK NFKBIB EVI2A NEK8 CLCA2 CPA5 CLDN5 ACOT6 CSF1R CDH26 TNF RHBDL3 SERPINE3 IL5RA EGR1 ARRB1 ORM2 ZNF575 DCLK3 CMPK2 PLVAP REP15 BBC3 TEX28 TRPM4 LEFTY2 MAGEB6 TRAF1 KLHL35 ZNF860 DUSP15 SLA2 AKR1D1 TRAF5 B3GALT4 GRIK1 AZGP1 CCL8 ABCA12 MEI4 MAPK10 C19orf33 NLRP6 TDRD10 AQP10 RSPO3 GFI1B LIME1 ADM EOLA1 TTC9B SP5 BRINP2 MAT1A FGF3 PLA2G4E GAGE2A RNF148 NHLH1 THBS4 IGFBP7 IGFBP1 HCAR2 LDHAL6A HSPA1L FBXO4 ARK2C USP2 ACR GADD45B STOML3 TSC22D1 PDE3A FBXO21 EBLN1 SLC5A8 BEND6 LDLRAD1 ZNF433 POU4F2 PAX8 KRTAP19-1 SP9 TRIM49D1 SLC18A3 DCT PCDHGB5 CCR7 RHAG USP44 EVI2B DRC5 CDK20 HEPH RRM2 NFKB1 GADD45A HOXD12 C10orf71 CHRNA4 OR11H12 EFNA3 RXFP2 HIGD1C HBA2 ASIC5 HEATR4 POTEJ CCNB3 FCGR1A GIMAP2 C19orf38 GABRQ RAB40AL PPP1R14D MAGEA4 ZSCAN18 FGFR1 MESP2 TP53I3 GATA1 IL12B CCER2 SLC1A2 SLC7A4 GADD45G VCX3A CYP26A1 ADORA3 AKR1B10 PCDHGA5 FMOD PRPH2 FOXB2 GSDMD C1QTNF4 ADGRE1 HMOX1 WWC3 FICD SNTN CBLC CELF6 RNASE2 THRSP SCGN FAM177B PRRG2 UCN2 PCDHB16 LHX3 BEST2 SPANXD FBP1 AHSP FRMD7 SUN3 NTRK3 ASZ1 P2RX2 WNT9A ILDR1 ZSWIM2 IRAG2 USP31 C22orf15 ADTRP GRM4 G0S2 TXNIP LBH SEPTIN4 KLHL10 MLIP FABP7 NLRP11 CX3CL1 CCDC27 VWF KDR EGLN3 PRTN3 TRIM22 PLA2G4D HDAC9 LILRA6 VAMP5 USP51 USP36 GLRA3 ACTL8 TRIM31 OR2A4 TBC1D21 TSC22D3 CYTIP BIRC3 TBC1D26 CD200 HIPK3 SERPINB5 PLA2G4B TUBA4A USP17L2 ZNF365 SGCG POLR2A PAK5 AKR1C1 SYNDIG1 MAP3K19 C5AR1 HKDC1 CT45A9 SSC5D MFAP4 CYP2A7 H2AC6

Column: mmc2.xlsx-Protein_Diff-Gene_name
Caption: Multimedia component 2
Genes (453): PFDN1 TPM3 MED17 SGTB RRAGC TUBA4A HARS2 NPM1 FAS CHEK1 SMARCAL1 NSMCE2 BID RANBP1 SURF4 CLTB FXR2 BAX TIAM1 RRM2 CDCA5 CAMK2G CDKN2AIP GADD45GIP1 VKORC1 MAP3K7 SFXN3 CAVIN1 DCTN3 YIPF5 CLTA TLE3 CDK12 USP24 NUCLEOLIN TP53BP2 PSPH DCAF13 TIMM23 HSPA6 NOP16 NFATC2IP PRAF2 RPL13A PRKCA PCLO PRUNE1 MAP2K4 DDHD2 PAQR3 PAK1 CDC27 PIGK CCND2 RPL23A USP48 KATNB1 MED12 CDK17 CDK1 HNRNPA1 PHB1 USP28 NF1 ACTG1 HIPK2 DNAH3 NFKB2 ACTG2 TNIK VPS26A GTF2A1 SLC41A3 YIPF3 UTP23 CTNNB1 PGRMC1 HDAC8 CCAR2 USP13 SERPINB9 WBP2 FBXO3 MAP3K2 MED29 FLNA CCNE2 SRRM2 YIPF4 DLC1 CCNG1 EP300 CLCNKA COXFA4 NCOR1 SRSF10 PHF5A C1QBP TCHH TSC22D3 MED27 CDK16 MAP7D1 HDAC3 RCHY1 SCYL1 SMARCA2 GNS KSR1 SUMO3 USP10 CHEK2 USP14 SUMO2 BRD1 HNRNPH2 GRWD1 CDK13 NOXA1 MED6 MAP2K2 THADA LUC7L MAP2K7 COX7A2 ARRB2 NOP14 BBC3 CRNKL1 ANP32B RAF1 CENPK BCAR1 SMARCA1 TP53I3 AGTPBP1 GNA11 BCL2 UBA5 TSC2 RPS9 FYB1 FXR1 BRAP CAMKK2 EIPR1 GAB1 C1orf167 RALA METTL14 SLC25A19 OR5K1 CASP2 AIFM2 UBAC2 ERC2 PPP1CC EIF1AX MPLKIP HDAC1 CRADD IGF1R STAM2 DAD1 MED24 BCL2L11 RIF1 GLA BUD31 DUSP4 ZMAT3 GABARAPL2 MIEN1 MPC2 SFN RAB4A CA13 HNRNPA3 MKRN2 SELENOF USP7 FKBP7 APOB PLA2G4A RRAS2 ITSN2 BCL2L13 GABARAP DCAF15 ATF7IP2 CCNB2 SP2 MORF4L2 TPM1 SKP1 RPL35A ARPC3 ABL1 CAMKK1 MED16 SERPINB6 IFRD2 CDK2 USP19 POMK CASP8 LAMA4 SRSF5 RMI1 HPCAL1 MAPK1 DDB2 CDKN2A PMAIP1 DDT TSPO GLUL RPS6KB1 YWHAE DNAAF19 SUPT4H1 CDK5 LUC7L2 CSF1R SRP9 PABPN1 CRELD2 PBX1 MED23 NECAP1 CASP3 MAPK3 CMBL PRKAA1 TSC22D1 CARM1 NFKB1 TIAM2 P3H1 ATP5PF NCOR2 CCNB3 DNAJB12 MAPK7 DENR MED18 ANO10 LDAH RRP7A HNRNPA0 USP38 APAF1 LANCL1 MAP2K6 SHB GNG12 PSMG2 CDC26 SIAH1 PAK2 RPRM C18orf63 CCNE1 NHP2 RB1 IKBKB FRG1 MAPK9 STEAP3 MBNL1 MAZ BCAR3 BCL2L14 ABL2 NFKBIB FNTA ARRB1 HDAC2 RRS1 OSMR PHF14 RAN SRSF6 CDK9 SRFBP1 BCL2L1 PRKAR2A ZNF384 NDUFS7 SIN3A TLE1 SQSTM1 KSR2 RALBP1 DCTN5 PML MIF MED14 MAGT1 MAP2K1 PSAP G3BP2 USP47 RPS8 BAD BCL2L15 SERF2 BET1 MED22 ADGRB2 YWHAH PPM1D GRB2 CDK7 HGS ADGRB1 CDK5RAP2 SERPINB1 BRF1 MSTO1 IGF1 PLAAT2 FGFR1 CCAR1 STAT5B B4GAT1 H2AX ERH MED1 MRPL33 NEDD1 TRAF2 RBM8A USP11 WIZ SCYL2 HES1 MED8 UFC1 USP22 SPCS3 MAPK14 VIM NOC3L DNASE2 RAB3D C1orf35 XTBD1 OSTF1 SMARCA4 ITGAE MED7 CAPNS1 FBXO22 KLHL42 BCL2L12 TMX4 MRPS23 CRAT MYF6 KDM5C MYC UQCC1 MAP2K3 AXIN1 RFK YWHAG SMARCA5 HNRNPD USP15 PIDD1 KLHL34 RRAS HP1BP3 UQCRB TRDN GIT1 MED4 LYSMD1 CYCS PPHLN1 TBCA SHCBP1 ATF7IP HTRA1 TMEM41A CLN5 NECTIN1 CAAP1 PTEN RPS15A ARF5 SCFD2 CCNB1 SNX6 CREBBP AP1S1 USP39 ARL6IP5 COMMD3 TBC1D13 IKBKG TOMM5 SP1 TOP1 IGFBP2 PERP GTSE1 IFRD1 MED28 IGFBP1 JMJD6 NUMBL SMAP1 CDK4 GPBP1 ATR CRLF3 SDHC DIS3L2 WWOX NEFL DDX5 NCBP2 SAAL1 LSM7 CYC1 ATM HIPK1 YWHAB ADGRB3 HLA-C HTT MTIF3 USP8 MED15 CEP350 NME7 TATDN1 CCND3 POLN F11R CD82 GCSH MSI2 DSTN POLR2A FBXO7 RPS25 MYL6 VKORC1L1 USP16 NAA10

Column: mmc2.xlsx-Phosphorylation_Diff-Gene_name
Caption: Multimedia component 2
Genes (449): EIF4B IGFBP3 TASOR2 PCLO PFKP BAD MDM4 BCL2L13 USP7 RPRM SNX17 TOR1AIP1 E4F1 CHAMP1 MLLT1 SRSF10 FAS RBBP6 KIAA1143 SMARCA5 PTEN MKI67 CDK1 TRAF7 PLA2G4A CBX8 GABARAPL1 SMARCAL1 CYC1 MAP3K7 EIF4G2 USP24 C1orf35 RRAS RUFY1 CCNB1 TXLNG TRA2A SFN IQGAP2 DDB2 CCAR1 FGFR1 SRSF4 NAA10 FBXO2 ZCCHC8 PRDX2 ACTG2 SERPINB1 TLK2 CDK16 CDKN2AIP GNL3L AFDN TRAF1 NOXA1 HNRNPA0 RIF1 PUM2 BCAR1 RPS6KA3 C2CD5 CAMK2G ZMAT3 MAP7 ARRB1 HNRNPA2B1 BCL2L11 STT3B BZW1 PPIL2 HGS CNOT10 TLE3 CCDC86 POLR2A USP22 DDHD2 MAP1B ANP32B CBX5 TRAFD1 MARCKS BID SYNJ1 USP8 RRAGC UFD1 GORAB BAX TOP1 MACROH2A1 RAD54L2 WIZ FNTA YWHAB PERP IKBKB CCDC6 DSN1 HTT CAD MAP7D1 KLC2 TIAM2 CAMKK2 EEA1 ITPR3 SUGP2 AXIN1 BCKDHA SMARCA1 CCNG1 CCNB2 RBM15 GNG12 IKBKG TJP2 RB1 HARS2 CAAP1 TBC1D5 EP300 ORC2 HDAC2 SIVA1 SLC7A6OS THRAP3 PRRC2C SPECC1L PAPOLG TP53BP1 NUCLEOLIN NCOR2 CCNG2 MOV10 ZC3H14 RASSF1 TNFRSF6B DDX52 SAFB2 AKAP13 EYA3 BCL2L12 GIGYF2 SOS1 DUSP4 RRM2B PHF10 ACIN1 GTF2F1 PMAIP1 ZNF385A MAP4 TCOF1 CCNE2 TOP2A LARP1 ATR RAF1 CDKN2A CD82 PRKCA BCL2 YEATS2 IGF1R RFC1 PCYT1A FNBP1L USP36 ACAP2 MICAL3 SETD2 LYSMD1 CDCA5 NOC2L MAP1A UBR5 TSC2 UBR4 SND1 PPHLN1 NF1 RALA LAMTOR1 BBC3 BPTF RRAS2 GIT1 TLE1 NPM1 SEC22B ZNF768 HIPK1 CDK17 CEP350 APC GPHN WDR43 CHD4 CREBBP ZC3HAV1 HDAC1 BCL2L1 H1-2 ABL1 TSC22D3 PRRC2B SRRM2 ADGRB2 GABARAPL2 PRKAR2A NOP14 STEAP3 PDLIM5 RRP1B MSH6 KIF1C RTKN SIN3A FGFR2 MATR3 H2AX NIPBL WDR44 H4C1 UNK PHIP SRCAP TELO2 VIM KHSRP TBC1D4 OSTF1 CDK12 PDHA1 TLE4 COP1 SKP1 NKTR S100A13 HNRNPA1 TSC22D1 UBE2T USP14 ZC3H13 FXR2 SRSF6 SERPINB2 PGRMC1 SCYL2 RPRD2 BRMS1L NOPCHAP1 ITPRID2 NUP98 PABPN1 PHF2 IGF1 RSL1D1 SCAF11 SSR3 NEDD1 MVD MAP2K2 PAPOLA RSBN1 SMARCA4 TNFRSF10B CSF1R VPS26A CTCF BCORL1 DHX8 H1-4 CLASP2 EGFR HEBP2 U2SURP ADAR ZMYND8 USP16 YOD1 CTNNB1 RBMXL1 RPS8 YWHAE HSPB1 BCLAF1 CDK5RAP2 PUM1 THADA RMI1 INCENP CDC25C PHF6 SEC62 TNIK SPEN TRAF3 FBXO3 CDC20 RBM17 VIRMA MAP3K2 RBM10 GTSE1 TP53BP2 LMNB1 UPF1 MGA FLNA C9orf40 SKP2 MYC ATRX PFKL FXR1 RCHY1 SQSTM1 HNRNPA3 KMT2A MEA1 HTATSF1 PML SLU7 WWOX USP10 ADGRB1 AMOT ATF7IP GPBP1 ZNF383 WAC OBI1 KIF4A ESS2 LARP4B SRSF5 NCAM1 NUP153 SERBP1 HAUS6 AGTPBP1 ACTG1 DLG1 PRKAA2 RBM26 VPS26B RADX SHB CYCS SMAP2 CARM1 TRAF5 AFF4 SSRP1 MAPK14 ARID2 MED1 PCM1 NUP50 ZC3H11A AKAP17A DMAP1 MAP4K5 DICER1 HNRNPL NCOR1 ZCCHC17 HIPK2 CCNB3 MARCKSL1 NOLC1 CCS FNBP1 RAN GABARAP ATM PHF14 BRAP AKAP1 ESF1 KSR1 TOP2B TPD52L2 CARHSP1 DEK TRAF6 CHEK1 POGZ ZNF384 KIAA1671 PAIP1 ADGRB3 ABLIM1 PPP1R7 CAMKK1 IGFBP1 VDAC1 LRRFIP2 SLTM EIF4ENIF1 TIAM1 ZNF609 FOXK1 BET1 BRD1 DIS3L2 TTF2 PAK2 RALBP1 SHCBP1 IQSEC1 AIFM2 IGFBP2 BRF1 MTDH ARHGEF2 PPM1D BAZ1B MED24 SP1 ZNF629 MDM2 RBM7 ABL2 RPTOR MAP2K4 MICALL1 AGFG1 LUC7L USP15 PRRC2A CDK13 RAB11FIP1 MPLKIP DDX50 RRM2 SOS2 SRRM1 PAK1 TRAF2 TRAF4 ZNF638 SGTB LMNB2 ERC1

Column: mmc2.xlsx-correlation_T_P_73-Unnamed_1
Caption: Multimedia component 2
Genes (72): FGFR2 POLR2A PCLO BCAR1 SIVA1 MED18 TRAF1 CCNG2 PTEN SRRM2 TP53I3 ARRB1 MED12 BCL2L14 IGF1 SMARCA2 FGFR1 CCND3 ATF7IP2 CSF1R GORAB BCL2L1 CAMKK1 KSR2 ADGRB1 FBXO2 ADGRB2 ZNF383 BCL2L15 DUSP4 EP300 IGFBP1 TNFRSF6B NCOR2 TSC22D1 TSC2 MDM2 PML MED8 NFKB1 SCYL1 BCAR3 MED16 RALA RRM2 CDK9 TRAF5 CREBBP ACTG2 TSC22D3 CCNB3 PLA2G4A USP8 CHEK1 RRAS TUBA4A CTNNB1 MAP2K1 IKBKG TRAF4 TLE4 IGFBP2 ATF7IP BBC3 USP36 NOXA1 CCAR1 TLE1 SERPINB2 CDK7 NFKBIB SERPINB9

Column: mmc4.xlsx-proteins_ID_covert-Query; mmc3.xlsx-Detail-Dataset_P-PP-T_ID_type_Gene_symbol_Count_73
Caption: Multimedia component 4
Genes (73): CCND3 CDK7 MED18 TSC22D3 ATF7IP2 IGFBP1 TRAF4 NFKB1 IGF1 KSR2 BCL2L15 CCAR1 GORAB TNFRSF6B MED12 POLR2A RALA RRAS IKBKG BCL2L14 CAMKK1 CCNB3 DUSP4 MAP2K1 TUBA4A SMARCA2 PCLO NFKBIB MDM2 SERPINB9 USP8 PML CSF1R FBXO2 TLE4 TP53I3 USP36 BCAR1 FGFR2 IGFBP2 ADGRB2 ACTG2 NCOR2 SRRM2 CTNNB1 ARRB1 TRAF1 ATF7IP ADGRB1 CREBBP TSC22D1 MED16 TLE1 NOXA1 SERPINB2 CDK9 PLA2G4A SIVA1 BBC3 SCYL1 TRAF5 BCL2L1 ZNF383 BCAR3 RRM2 FGFR1 CHEK1 PTEN HTT CCNG2 TSC2 MED8 EP300

Column: mmc4.xlsx-proteins_ID_covert-Symbol
Caption: Multimedia component 4
Genes (71): TUBA4A NFKBIB IGFBP2 TP53I3 PML BCAR1 CCND3 SERPINB9 TSC2 IGFBP1 MED16 RALA CCNB3 TSC22D3 RRAS TLE1 MED18 CSF1R SMARCA2 IGF1 EP300 PLA2G4A TNFRSF6B MED12 TRAF1 TLE4 ARRB1 CCAR1 IKBKG HTT GORAB BCL2L1 BCL2L14 NCOR2 USP8 MED8 CREBBP FGFR2 ZNF383 BCL2L15 MAP2K1 MDM2 PCLO CHEK1 POLR2A CCNG2 CAMKK1 BBC3 FBXO2 NOXA1 ACTG2 TSC22D1 BCAR3 SERPINB2 CTNNB1 SRRM2 DUSP4 CDK9 USP36 CDK7 PTEN SCYL1 NFKB1 RRM2 FGFR1 KSR2 ATF7IP ATF7IP2 TRAF5 TRAF4 SIVA1
